Paper: PMC12436998 (part 2 of 6)
Source: Rummagene, which extracts columns of genes from supplementary tables. Genes are given as human symbols even where the study used another organism, and not in the table's order.

Column: GLIA-73-2167-s010.xlsx-STab8-DS_DEGs-Unnamed_9
Genes (1407): A4GALT, AARS1, AASS, ABCA1, ABCA5, ABHD12B, ABTB2, ACAD8, ACADS, ACADSB, ACOT8, ACOX1, ACOXL, ACTA2, ACTRT3, ADAM12, ADAMTS16, ADAMTS18, ADAMTS20, ADAMTS8, ADAMTS9, ADCY2, ADCYAP1R1, ADD2, ADGRG2, ADGRL3, ADM, ADRA2A, AEN, AFAP1, AFF1, AFG3L2, AGBL1, AGMAT, AGPAT2, AHDC1, AJAP1, AJUBA, AK4, AKAP1, AKAP9, ALDH2, ALDOC, ALKAL2, ANGPT1, ANKMY2, ANKRD26, ANKRD33B, ANKRD34B, ANKRD36C, ANKRD6, ANOS1, ANXA11, ANXA2, AP1M2, AP1S2, AP1S3, APBA2, APELA, APH1B, APLF, APLP1, APOBEC3C, APOE, APOLD1, APPL2, ARB2A, ARFGEF3, ARHGAP10, ARHGAP18, ARHGAP26, ARHGAP28, ARHGAP42, ARHGEF16, ARHGEF17, ARHGEF19, ARHGEF5, ARRB1, ARX, ASNS, ASPNAT, ASS1, ASXL3, ATAD3B, ATCAY, ATG101, ATOSB, ATP1A2, ATP1B2, ATP2B1, ATP5MC1, ATP5PD, ATP6V1E1, ATXN7L1, AVPI1, B3GALT1, B3GALT5, B3GLCT, B3GNT2, B3GNT7, BACE1, BACH2, BAG2, BAHCC1, BARHL1, BBC3, BCAP29, BCAT2, BCL11A, BCL11B, BCO1, BCOR, BCORL1, BDH1, BEND3, BEND4, BEND5, BEX5, BICDL2, BIK, BLVRA, BLVRB, BMF, BMP7, BNC2, BNIP3, BOC, BRINP1, BTBD9, BTF3, BTG2, C13orf42, C14orf132, C19orf12, C19orf33, C1GALT1, C1orf53, C1orf54, C2CD4C, C5orf24, C6orf132, CABLES1, CACHD1, CACNA2D1, CACNA2D2, CACNB4, CACNG8, CADM1, CADPS2, CALB1, CAMK1, CAMK2N1, CAMK2N2, CAMKV, CAMSAP3, CAND2, CAP2, CAPG, CAPN1, CAPN12, CAPN5, CASP3, CAVIN1, CBFA2T2, CBR1, CC2D2A, CCDC148, CCDC15, CCDC160, CCDC169, CCDC177, CCDC181, CCDC191, CCDC30, CCDC50, CCDC69, CCDC80, CCDC92, CCDC92B, CCNG2, CD200, CD24, CD44, CD82, CD9, CD99L2, CDC14B, CDCA7L, CDCP1, CDH1, CDH2, CDH3, CDH6, CDH8, CDK6, CDKL5, CDKN1C, CDS1, CEBPZ, CEBPZOS, CEMIP2, CEP170B, CEP290, CEP63, CFAP210, CFAP91, CFAP95, CGNL1, CHAC1, CHAC2, CHCHD10, CHCHD4, CHGA, CHPF, CHRM3, CHST15, CHST7, CHST8, CHST9, CIBAR1, CKAP2L, CKMT1A, CLCN4, CLDN1, CLDN10, CLDN3, CLDN6, CLDN7, CLGN, CLIC4, CLIP1, CLMP, CLUH, CMTM4, CNKSR3, CNMD, CNN1, CNTLN, CNTNAP2, CNTRL, COBL, COL11A1, COL14A1, COL21A1, COL2A1, COL4A5, COL4A6, COL6A1, COL6A2, COL9A3, COLEC12, COMMD3, COMTD1, CORO2A, CPE, CPLANE1, CPNE8, CPS1, CPT1A, CPXM1, CR1L, CRB2, CRIPTO, CROT, CRYBG1, CRYM, CSAD, CTNND2, CTSC, CTTN, CTXN1, CUZD1, CXCL12, CXCL14, CXCL5, CXCR4, CYB5A, CYCS, CYP26A1, CYP26C1, CYP27C1, CYP2S1, CYP46A1, DAPK2, DBNDD1, DCDC1, DCLK1, DCPH1, DCTN3, DCUN1D4, DCXR, DDAH1, DDAH2, DDHD2, DDX21, DENND1B, DENND2A, DENND4B, DEPTOR, DGKQ, DHCR24, DHRS3, DHX37, DIAPH2, DIO3, DKK1, DLAT, DLC1, DLL1, DMD, DMKN, DMRTA1, DMXL1, DMXL2, DNAJB6, DNAJC24, DNALI1, DNASE2, DNMT3B, DNPEP, DOCK4, DOCK5, DPEP3, DPF1, DPP6, DPPA2, DPPA3, DPPA4, DPY19L1, DRD4, DSE, DSEL, DSG2, DSP, DTNA, DUSP4, DUSP5, DUSP8, DYNLT2B, DYRK1B, DZIP1, ECEL1, ECHDC2, ECI2, EDIL3, EDN1, EDNRA, EDNRB, EEF1A2, EEF1AKMT1, EFHD2, EGFL7, EGLN3, EGR1, EHD4, EIF4E3, ELAC1, ELF3, EME1, EMID1, EMX2, ENPP1, ENPP2, ENTPD4, ENTREP1, EPB41L4B, EPCAM, EPHA1, EPHA4, EPHA7, EPHB1, EPHX1, EPHX3, EPS8L2, ERBB2, ERBB3, ERBB4, ERVMER34-1, ESRP1, ESRP2, ETFRF1, ETNK2, ETS1, ETS2, ETV1, ETV4, ETV5, EXOC2, EXOC6, EXPH5, EZR, F11R, F2RL1, F2RL2, FABP5, FAM107A, FAM110B, FAM169A, FAM20A, FAM20C, FAM227A, FAM228B, FAM43A, FASTKD4, FAXC, FBLIM1, FBN1, FBRS, FBXL17, FBXO2, FBXO4, FBXO44, FDXR, FERMT1, FEZ1, FEZF2, FGF19, FGF2, FGF4, FGFBP3, FGFR4, FHL3, FIGN, FILIP1, FKBP14, FKBP4, FKBP7, FLNB, FLT1, FLVCR1, FNDC3A, FNDC5, FOXA3, FOXB1, FOXD3, FOXG1, FOXH1, FOXN3, FOXO1, FOXO4, FRAT2, FRMD6, FSIP2, FST, FURIN, FUT1, FXYD5, FZD3, GABARAPL1, GABRB3, GAD1, GAL, GALK1, GALNT3, GALNT6, GAP43, GAS1, GATA3, GCLM, GCNT2, GDF3, GDPD2, GFM1, GFOD1, GFPT2, GFUS, GGH, GKAP1, GLB1L3, GLI1, GLI3, GLIPR2, GLS, GLS2, GLT1D1, GNG12, GNG4, GNPTAB, GPC1, GPC3, GPC4, GPR143, GPR160, GPR176, GPR20, GPRIN2, GRAMD1B, GRB7, GREB1, GREB1L, GREM1, GRHL2, GRID2, GRM3, GRM4, GRTP1, GSDMD, GSTM4, GSTO1, GSTP1, GTF2E2, GUCA1A, GVQW3, GYG1, HACD1, HAS2, HDAC9, HERC5, HES1, HES5, HES6, HESX1, HEY1, HEY2, HFM1, HGSNAT, HHLA1, HK1, HLTF, HMGB2, HOOK2, HPDL, HPGD, HRH2, HRK, HS3ST3A1, HS3ST3B1, HS3ST5, HS6ST2, HS6ST3, HSD11B2, HSPA1A, HSPA2, HSPB1, HTATIP2, HTRA1, ICA1, ICA1L, ID2, ID3, IDO1, IER3, IFITM3, IFT140, IFT57, IFT74, IFT81, IFT88, IGDCC3, IGFBP4, IGSF1, IGSF8, IKZF2, IL17RD, IL27RA, IL4R, IL6ST, ILRUN, IMMP1L, INHBA, IQCK, IQGAP1, IQSEC2, IRF2BPL, IRS2, IRX2, IRX3, ISOC2, ISYNA1, ITGA6, ITGB5, ITM2A, ITM2C, ITPK1, ITPR2, ITPR3, ITPRIP, ITPRIPL1, JADE1, JADE2, JAG1, JAK1, JAKMIP2, JARID2, JAZF1, JUN, KAT7, KBTBD8, KCND2, KCNG3, KCNJ13, KCNK1, KCNK10, KCNK12, KCNK6, KCNN1, KCNN2, KCNS3, KCTD14, KCTD20, KDF1, KDM6B, KDR, KIAA1671, KIF13A, KIF1A, KIF26A, KIFAP3, KIFC2, KIRREL1, KIT, KLF5, KLF7, KLHDC8A, KLHDC8B, KLHL4, KLKB1, KLRG2, KRCC1, KRT18, KRTCAP3, L1TD1, LACTB, LAD1, LAMC2, LANCL1, LAPTM4B, LARGE2, LARP1B, LARP7, LBH, LCK, LDB2, LDLRAP1, LEF1, LEFTY1, LEFTY2, LFNG, LGALS3, LGI1, LHFPL4, LHX5, LIFR, LIM2, LIMCH1, LINGO1, LITAF, LIX1, LMCD1, LMO3, LOXL1, LPAR3, LPGAT1, LRAT, LRATD1, LRFN5, LRP11, LRP2, LRRC34, LRRC4, LRRC8C, LRRIQ1, LSAMP, LTB4R, LUZP2, LYN, LYPD1, LYPD6, LYPLA1, LYRM9, LYST, LZTS3, MAB21L3, MACROD2, MACROH2A1, MACROH2A2, MAD2L2, MAFK, MAGI2, MAK, MAL2, MAML3, MAN1A2, MAN1C1, MANEAL, MAP1A, MAP2, MAP3K21, MAP3K6, MAP4K1, MAP7, MAP7D1, MAPK13, MARCHF3, MARVELD3, MAST2, MATN2, MB21D2, MBP, MCC, MCOLN3, MCRIP2, MCU, MDGA1, ME3, MECOM, MEGF10, MEIS1, MEIS2, MET, METRN, MFAP3L, MFGE8, MGST1, MICAL1, MICB, MID1IP1, MINDY2, MME, MMP14, MMP24, MMP25, MNS1, MOB3A, MOK, MPV17L, MRAP2, MRC2, MRM1, MRPL18, MRS2, MSRB3, MSX2, MTERF2, MTHFD2, MUC3A, MX1, MXRA8, MYB, MYCN, MYLIP, MYLK, MYO1D, MYO1E, MYO3A, MYO5B, MYOZ3, NACC2, NADK, NADK2, NANOG, NANS, NAPB, NAV1, NAV3, NBEAL2, NBPF1, NCALD, NCAM1, NDN, NDRG2, NDUFAB1, NDUFAF7, NECAB1, NECAB3, NEDD9, NEFL, NEK1, NEK8, NEXN, NFATC1, NFE2L3, NFIA, NFIB, NIBAN1, NIPAL1, NKX1-2, NLGN4X, NLRP1, NMI, NMRK2, NMU, NOP16, NOS1, NOS2, NOVA1, NPM3, NQO2, NR2F1, NR3C1, NRCAM, NRIP1, NRIP3, NRP1, NRXN3, NSG1, NTM, NUAK1, NUAK2, NUCB2, OAT, ODC1, ODF2, OGDHL, OLFM1, OLFM3, OLFML3, OLIG3, OSBPL10, OTX1, OTX2, PACSIN3, PAIP2B, PAK1, PALLD, PALM3, PALS1, PAM, PAPSS2, PARP14, PARVA, PATJ, PAX3, PAX5, PAX6, PAX7, PBXIP1, PCBD2, PCDH1, PCDH17, PCDH19, PCDH8, PCDHA10, PCK2, PCOLCE, PCSK9, PCYT1B, PCYT2, PDCD2L, PDCD4, PDE10A, PDGFA, PDIA5, PDK1, PDK3, PDLIM1, PDLIM3, PDLIM7, PDPN, PDZD4, PELI1, PFKP, PGAP6, PGBD5, PGGHG, PGM1, PHC1, PHC2, PHLDA1, PHLDA2, PHTF1, PIAS1, PIK3CD, PIK3R1, PIK3R3, PIM1, PIM2, PINX1, PIPOX, PITPNC1, PIWIL2, PKNOX2, PLAAT3, PLAAT5, PLAC9, PLCB1, PLCB3, PLCH1, PLEKHG1, PLOD2, PLPP1, PLPP2, PLS3, PLSCR1, PLXNA2, PLXNA4, PLXNC1, PMAIP1, PMEPA1, PNCK, PNMA6A, PNP, PODXL, POLR3G, POLR3GL, POU3F2, POU3F4, POU4F1, POU5F1, POU5F1B, PPAN, PPARGC1B, PPIC, PPL, PPM1B, PPM1H, PPM1J, PPM1N, PPP1R14A, PPP1R14B, PPP1R3B, PPP1R3F, PPP2R2B, PPP2R2C, PPP2R5A, PRDM14, PRDM16, PRDX1, PRICKLE1, PRKCA, PRKCB, PRKCQ, PRMT2IP, PRNP, PROCR, PROSER2, PRRG1, PRRT2, PRSS16, PRSS8, PRTG, PSMB8, PSME1, PTAR1, PTCHD1, PTGR1, PTGR3, PTH1R, PTPN13, PTPN9, PTPRM, PTPRO, PTX3, PYCARD, PYGO1, R3HCC1, RAB11FIP4, RAB15, RAB25, RAB29, RAB31, RAB34, RAB3B, RAB3D, RABGAP1L, RAC3, RAD51C, RAI1, RANBP17, RAP1GAP2, RAPGEF5, RARRES2, RASGEF1A, RASGRP2, RASL11B, RBFOX1, RBFOX3, RBM38, RBM47, RBP1, RBPMS, RBPMS2, RCAN3, RCBTB2, REL, RESF1, RET, REV3L, REXO2, RFLNB, RFX3, RFXAP, RGL1, RGL3, RGS10, RGS12, RGS16, RHBDD2, RHBDL3, RHOF, RHOQ, RHOU, RIGI, RIMKLA, RIMS4, RINL, RIOX2, RIPK4, RIPPLY3, RNASET2, RND3, RNF125, RNF13, RNF175, RNF24, ROBO3, RORA, RPAP1, RPGR, RPGRIP1L, RPP25, RPRM, RPRML, RPS27L, RPS6KA2, RRAGD, RRAS2, RRM2B, RRP9, RSPH3, RSPO2, RSPO3, RTP1, RUNX1T1, RYR2, S100A10, S100A11, SACK1F, SACK1G, SAMHD1, SAT1, SATB2, SCAMP5, SCARB1, SCD5, SCG3, SCGB3A2, SCML1, SCN9A, SCNN1A, SCUBE1, SCUBE2, SCUBE3, SDC4, SDHB, SDK2, SEC24D, SEL1L3, SELENOP, SEMA3A, SEMA6A, SEPHS1, SERPINB9, SERPINF1, SERTAD4, SESN3, SETBP1, SFMBT2, SFXN5, SGK1, SGTB, SH3BGR, SH3BP1, SH3GL3, SH3KBP1, SHANK2, SHC2, SHFL, SHISA9, SIDT2, SIGIRR, SINHCAF, SIRT1, SKIDA1, SKIL, SLC12A4, SLC16A1, SLC16A10, SLC17A5, SLC18B1, SLC22A23, SLC25A1, SLC25A16, SLC25A27, SLC27A2, SLC27A3, SLC29A1, SLC29A3, SLC2A12, SLC2A3, SLC30A1, SLC30A3, SLC35F2, SLC37A1, SLC39A14, SLC43A1, SLC44A1, SLC4A11, SLC66A3, SLC68A1, SLC6A6, SLC7A3, SLC7A5, SLC9A7, SLCO4A1, SLCO4C1, SLFN5, SMAD7, SMAD9, SMARCA2, SMIM10L2A, SMIM24, SMPDL3B, SNRPN, SORBS1, SORBS2, SORCS2, SORL1, SOX1, SOX10, SOX15, SOX3, SP5, SPA17, SPAG9, SPART, SPATA7, SPATS2L, SPEF2, SPEG, SPHK1, SPINK5, SPINT1, SPINT2, SPRY1, SPRY2, SPRY4, SPSB2, SPTLC2, SQSTM1, SRGAP3, SRSF8, SRY, SSTR2, SSX2IP, ST14, ST6GAL1, ST6GAL2, ST8SIA2, ST8SIA3, STAT6, STC1, STC2, STEAP2, STMN3, STOM, STOX1, STXBP6, SULF1, SUN2, SYNGR1, SYNGR3, SYT13, SYT17, SYT2, SYT6, SYTL2, TAF4B, TAGLN, TAGLN3, TALDO1, TANC1, TAOK3, TAP1, TAP2, TARS1, TAS2R13, TAX1BP3, TBC1D15, TBC1D16, TBC1D23, TBC1D30, TBC1D32, TBC1D8, TBC1D8B, TC2N, TCAF1, TCEA1, TCF7, TCF7L1, TCHP, TCTN1, TDRP, TEAD4, TENM4, TENT5A, TENT5B, TERF1, TES, TESMIN, TET2, TFAP2A, TFAP2B, TFAP2C, TFE3, TFPI, TFRC, THBS2, THBS3, THEMIS2, THNSL1, THRB, THSD4, TIMM8A, TIMP4, TJP2, TJP3, TLCD1, TLCD5, TLE4, TM9SF1, TMC6, TMEM106C, TMEM125, TMEM132C, TMEM141, TMEM151B, TMEM158, TMEM169, TMEM170B, TMEM178A, TMEM200B, TMEM263, TMEM37, TMEM38A, TMEM51, TMEM64, TMEM92, TMSB15A, TMSB4X, TMT1A, TMTC1, TNFRSF12A, TNFRSF19, TNFRSF8, TNIK, TNNC2, TNS3, TOMM7, TOX, TOX3, TP53INP1, TPBG, TPD52, TPI1, TPRN, TPST2, TRABD2A, TRAF3IP2, TRDN, TRIM14, TRIM25, TRIM26, TRIM38, TRIM56, TRIM6, TRIM68, TRIM69, TRIM71, TRIML2, TRIP6, TRNP1, TRPM3, TRPS1, TSHZ2, TSHZ3, TSLIG3A, TSPAN18, TSPAN4, TSPAN5, TSPYL4, TTC14, TTC28, TTC3, TTC39C, TTC9, TTLL12, TTYH1, TUBA4A, TUBB2A, TUBB6, TUNAR, TXLNG, TXNIP, UBALD1, UBE2G1, UBE2J1, UBE3D, UBTD1, UCHL1, UGP2, UGT3A2, UGT8, UHRF1, UNC13A, UNC5B, UNC5D, UPP1, URM1, USO1, USP25, USP28, USP3, USP32, USP44, USP49, USP9X, UTF1, VAMP8, VASH2, VASP, VAV3, VEGFB, VENTX, VIM, VIPR2, VLDLR, VOPP1, VPS37D, VRTN, VSIG10, VWA1, VWDE, WASF3, WDTC1, WFDC2, WFIKKN1, WIPF1, WLS, WNK2, WNT2B, WNT4, WNT5B, WNT7B, WWC1, WWTR1, XRCC1, YAF2, YBX2, YPEL2, ZBBX, ZBTB10, ZBTB16, ZBTB20, ZBTB3, ZBTB46, ZC3H12C, ZC3H6, ZC3HAV1, ZDBF2, ZDHHC22, ZDHHC23, ZEB1, ZEB2, ZFHX3, ZFHX4, ZFP42, ZFY, ZHX1, ZIC3, ZNF101, ZNF134, ZNF197, ZNF276, ZNF296, ZNF385B, ZNF385D, ZNF398, ZNF428, ZNF439, ZNF486, ZNF503, ZNF518B, ZNF521, ZNF525, ZNF589, ZNF600, ZNF608, ZNF613, ZNF649, ZNF672, ZNF677, ZNF703, ZNF717, ZNF770, ZNF800, ZNF808, ZNF829, ZNF83, ZNF850, ZNF880, ZNF90, ZSCAN10, ZSCAN2, ZSWIM5, ZSWIM6, ZYG11A

Column: GLIA-73-2167-s010.xlsx-STab8-DS_DEGs-Unnamed_16
Genes (1409): A4GALT, AARS1, AASS, ABCA1, ABCA5, ABHD12B, ABTB2, ACAD8, ACADS, ACADSB, ACOT8, ACOX1, ACOXL, ACTA2, ACTRT3, ADAM12, ADAMTS16, ADAMTS18, ADAMTS20, ADAMTS8, ADAMTS9, ADCY2, ADCYAP1R1, ADD2, ADGRG2, ADGRL3, ADM, ADRA2A, AEN, AFAP1, AFF1, AFG3L2, AGBL1, AGMAT, AGPAT2, AHDC1, AJAP1, AJUBA, AK4, AKAP1, AKAP9, ALDH2, ALDOC, ALKAL2, ANGPT1, ANKMY2, ANKRD26, ANKRD33B, ANKRD34B, ANKRD36C, ANKRD6, ANOS1, ANXA11, ANXA2, AP1M2, AP1S2, AP1S3, APBA2, APELA, APH1B, APLF, APLP1, APOBEC3C, APOE, APOLD1, APPL2, ARB2A, ARFGEF3, ARHGAP10, ARHGAP18, ARHGAP26, ARHGAP28, ARHGAP42, ARHGEF16, ARHGEF17, ARHGEF19, ARHGEF5, ARRB1, ARX, ASNS, ASPNAT, ASS1, ASXL3, ATAD3B, ATCAY, ATG101, ATOSB, ATP1A2, ATP1B2, ATP2B1, ATP5MC1, ATP5PD, ATP6V1E1, ATXN7L1, AVPI1, B3GALT1, B3GALT5, B3GLCT, B3GNT2, B3GNT7, BACE1, BACH2, BAG2, BAHCC1, BARHL1, BBC3, BCAP29, BCAT2, BCL11A, BCL11B, BCO1, BCOR, BCORL1, BDH1, BEND3, BEND4, BEND5, BEX5, BICDL2, BIK, BLVRA, BLVRB, BMF, BMP7, BNC2, BNIP3, BOC, BRINP1, BTBD9, BTF3, BTG2, C13orf42, C14orf132, C19orf12, C19orf33, C1GALT1, C1orf53, C1orf54, C2CD4C, C5orf24, C6orf132, CABLES1, CACHD1, CACNA2D1, CACNA2D2, CACNB4, CACNG8, CADM1, CADPS2, CALB1, CAMK1, CAMK2N1, CAMK2N2, CAMKV, CAMSAP3, CAND2, CAP2, CAPG, CAPN1, CAPN12, CAPN5, CASP3, CAVIN1, CBFA2T2, CBR1, CC2D2A, CCDC148, CCDC15, CCDC160, CCDC169, CCDC177, CCDC181, CCDC191, CCDC30, CCDC50, CCDC69, CCDC80, CCDC92, CCDC92B, CCNG2, CD200, CD24, CD44, CD82, CD9, CD99L2, CDC14B, CDCA7L, CDCP1, CDH1, CDH2, CDH3, CDH6, CDH8, CDK6, CDKL5, CDKN1C, CDS1, CEBPZ, CEBPZOS, CEMIP2, CEP170B, CEP290, CEP63, CFAP210, CFAP91, CFAP95, CGNL1, CHAC1, CHAC2, CHCHD10, CHCHD4, CHGA, CHPF, CHRM3, CHST15, CHST7, CHST8, CHST9, CIBAR1, CKAP2L, CKMT1A, CLCN4, CLDN1, CLDN10, CLDN3, CLDN6, CLDN7, CLGN, CLIC4, CLIP1, CLMP, CLUH, CMTM4, CNKSR3, CNMD, CNN1, CNTLN, CNTNAP2, CNTRL, COBL, COL11A1, COL14A1, COL21A1, COL2A1, COL4A5, COL4A6, COL6A1, COL6A2, COL9A3, COLEC12, COMMD3, COMTD1, CORO2A, CPE, CPLANE1, CPNE8, CPS1, CPT1A, CPXM1, CR1L, CRB2, CRIPTO, CROT, CRYBG1, CRYM, CSAD, CTNND2, CTSC, CTTN, CTXN1, CUZD1, CXCL12, CXCL14, CXCL5, CXCR4, CYB5A, CYCS, CYP26A1, CYP26C1, CYP27C1, CYP2S1, CYP46A1, DAPK2, DBNDD1, DCDC1, DCLK1, DCPH1, DCTN3, DCUN1D4, DCXR, DDAH1, DDAH2, DDHD2, DDX21, DENND1B, DENND2A, DENND4B, DEPTOR, DGKQ, DHCR24, DHRS3, DHX37, DIAPH2, DIO3, DKK1, DLAT, DLC1, DLL1, DMD, DMKN, DMRTA1, DMXL1, DMXL2, DNAJB6, DNAJC24, DNALI1, DNASE2, DNMT3B, DNPEP, DOCK4, DOCK5, DPEP3, DPF1, DPP6, DPPA2, DPPA3, DPPA4, DPY19L1, DRD4, DSE, DSEL, DSG2, DSP, DTNA, DUSP4, DUSP5, DUSP8, DYNLT2B, DYRK1B, DZIP1, ECEL1, ECHDC2, ECI2, EDIL3, EDN1, EDNRA, EDNRB, EEF1A2, EEF1AKMT1, EFHD2, EGFL7, EGLN3, EGR1, EHD4, EIF4E3, ELAC1, ELF3, EME1, EMID1, EMX2, ENPP1, ENPP2, ENTPD4, ENTREP1, EPB41L4B, EPCAM, EPHA1, EPHA4, EPHA7, EPHB1, EPHX1, EPHX3, EPS8L2, ERBB2, ERBB3, ERBB4, ERVMER34-1, ESRP1, ESRP2, ETFRF1, ETNK2, ETS1, ETS2, ETV1, ETV4, ETV5, EXOC2, EXOC6, EXPH5, EZR, F11R, F2RL1, F2RL2, FABP5, FAM107A, FAM110B, FAM169A, FAM20A, FAM20C, FAM227A, FAM228B, FAM43A, FASTKD4, FAXC, FBLIM1, FBN1, FBRS, FBXL17, FBXO2, FBXO4, FBXO44, FDXR, FERMT1, FEZ1, FEZF2, FGF19, FGF2, FGF4, FGFBP3, FGFR4, FHL3, FIGN, FILIP1, FKBP14, FKBP4, FKBP7, FLNB, FLT1, FLVCR1, FNDC3A, FNDC5, FOXA3, FOXB1, FOXD3, FOXG1, FOXH1, FOXN3, FOXO1, FOXO4, FRAT2, FRMD6, FSIP2, FST, FURIN, FUT1, FXYD5, FZD3, GABARAPL1, GABRB3, GAD1, GAL, GALK1, GALNT3, GALNT6, GAP43, GAS1, GATA3, GCLM, GCNT2, GDF3, GDPD2, GFM1, GFOD1, GFPT2, GFUS, GGH, GKAP1, GLB1L3, GLI1, GLI3, GLIPR2, GLS, GLS2, GLT1D1, GNG12, GNG4, GNPTAB, GPC1, GPC3, GPC4, GPR143, GPR160, GPR176, GPR20, GPRIN2, GRAMD1B, GRB7, GREB1, GREB1L, GREM1, GRHL2, GRID2, GRM3, GRM4, GRTP1, GSDMD, GSTM4, GSTO1, GSTP1, GTF2E2, GUCA1A, GVQW3, GYG1, HACD1, HAS2, HDAC9, HERC5, HES1, HES5, HES6, HESX1, HEY1, HEY2, HFM1, HGSNAT, HHLA1, HK1, HLTF, HMGB2, HOMEZ, HOOK2, HPDL, HPGD, HRH2, HRK, HS3ST3A1, HS3ST3B1, HS3ST5, HS6ST2, HS6ST3, HSD11B2, HSPA1A, HSPA2, HSPB1, HTATIP2, HTRA1, ICA1, ICA1L, ID2, ID3, IDO1, IER3, IFITM3, IFT140, IFT57, IFT74, IFT81, IFT88, IGDCC3, IGFBP4, IGSF1, IGSF8, IKZF2, IL17RD, IL27RA, IL4R, IL6ST, ILRUN, IMMP1L, INHBA, IQCK, IQGAP1, IQSEC2, IRF2BPL, IRS2, IRX2, IRX3, ISOC2, ISYNA1, ITGA6, ITGB5, ITM2A, ITM2C, ITPK1, ITPR2, ITPR3, ITPRIP, ITPRIPL1, JADE1, JADE2, JAG1, JAK1, JAKMIP2, JARID2, JAZF1, JUN, KAT7, KBTBD8, KCND2, KCNG3, KCNJ13, KCNK1, KCNK10, KCNK12, KCNK6, KCNN1, KCNN2, KCNS3, KCTD14, KCTD20, KDF1, KDM6B, KDR, KIAA1671, KIF13A, KIF1A, KIF26A, KIFAP3, KIFC2, KIRREL1, KIT, KLF5, KLF7, KLHDC8A, KLHDC8B, KLHL4, KLKB1, KLRG2, KRCC1, KRT18, KRTCAP3, L1TD1, LACTB, LAD1, LAMC2, LANCL1, LAPTM4B, LARGE2, LARP1B, LARP7, LBH, LCK, LDB2, LDLRAP1, LEF1, LEFTY1, LEFTY2, LFNG, LGALS3, LGI1, LHFPL4, LHX5, LIFR, LIM2, LIMCH1, LINGO1, LITAF, LIX1, LMCD1, LMO3, LOXL1, LPAR3, LPGAT1, LRAT, LRATD1, LRFN5, LRP11, LRP2, LRRC34, LRRC4, LRRC8C, LRRIQ1, LSAMP, LTB4R, LUZP2, LYN, LYPD1, LYPD6, LYPLA1, LYRM9, LYST, LZTS3, MACROD2, MACROH2A1, MACROH2A2, MAD2L2, MAFK, MAGI2, MAK, MAL2, MAML3, MAN1A2, MAN1C1, MANEAL, MAP1A, MAP2, MAP3K21, MAP3K6, MAP4K1, MAP7, MAP7D1, MAPK13, MARCHF3, MARVELD3, MAST2, MATN2, MB21D2, MBP, MCC, MCOLN3, MCRIP2, MCU, MDGA1, ME3, MECOM, MEGF10, MEIS1, MEIS2, MET, METRN, MFAP3L, MFGE8, MGST1, MICAL1, MICB, MID1IP1, MINDY2, MME, MMP14, MMP24, MMP25, MNS1, MOB3A, MOK, MPV17L, MRAP2, MRC2, MRM1, MRPL18, MRS2, MSRB3, MSX2, MTERF2, MTHFD2, MUC3A, MX1, MXRA8, MYB, MYCN, MYLIP, MYLK, MYO1D, MYO1E, MYO3A, MYO5B, MYOZ3, NACC2, NADK, NADK2, NANOG, NANS, NAPB, NAV1, NAV3, NBEAL2, NBL1, NBPF1, NCALD, NCAM1, NDN, NDRG2, NDUFAB1, NDUFAF7, NECAB1, NECAB3, NEDD9, NEFL, NEK1, NEK8, NEXN, NFATC1, NFE2L3, NFIA, NFIB, NIBAN1, NIPAL1, NKX1-2, NLGN4X, NLRP1, NMI, NMRK2, NMU, NOP16, NOS1, NOS2, NOVA1, NPM3, NQO2, NR2F1, NR3C1, NRCAM, NRIP1, NRIP3, NRP1, NRXN3, NSG1, NTM, NUAK1, NUAK2, NUCB2, OAT, ODC1, ODF2, OGDHL, OLFM1, OLFM3, OLFML3, OLIG3, OSBPL10, OTX1, OTX2, PACSIN3, PAIP2B, PAK1, PALLD, PALM3, PALS1, PAM, PAPSS2, PARP14, PARVA, PATJ, PAX3, PAX5, PAX6, PAX7, PBXIP1, PCBD2, PCDH1, PCDH17, PCDH19, PCDH8, PCDHA10, PCK2, PCOLCE, PCSK9, PCYT1B, PCYT2, PDCD2L, PDCD4, PDE10A, PDGFA, PDIA5, PDK1, PDK3, PDLIM1, PDLIM3, PDLIM7, PDPN, PDZD4, PELI1, PFKP, PGAP6, PGBD5, PGGHG, PGM1, PHC1, PHC2, PHLDA1, PHLDA2, PHTF1, PIAS1, PIK3CD, PIK3R1, PIK3R3, PIM1, PIM2, PINX1, PIPOX, PITPNC1, PIWIL2, PKNOX2, PLAAT3, PLAAT5, PLAC9, PLCB1, PLCB3, PLCH1, PLEKHG1, PLOD2, PLPP1, PLPP2, PLS3, PLSCR1, PLXNA2, PLXNA4, PLXNC1, PMAIP1, PMEPA1, PNCK, PNMA6A, PNP, PODXL, POLR3G, POLR3GL, POU3F2, POU3F4, POU4F1, POU5F1, POU5F1B, PPAN, PPARGC1B, PPIC, PPL, PPM1B, PPM1H, PPM1J, PPM1N, PPP1R14A, PPP1R14B, PPP1R3B, PPP1R3F, PPP2R2B, PPP2R2C, PPP2R5A, PRDM14, PRDM16, PRDX1, PRICKLE1, PRKCA, PRKCB, PRKCQ, PRMT2IP, PRNP, PROCR, PROSER2, PRRG1, PRRT2, PRSS16, PRSS8, PRTG, PSMB8, PSME1, PTAR1, PTCHD1, PTGR1, PTGR3, PTH1R, PTPN13, PTPN9, PTPRM, PTPRO, PTX3, PYCARD, PYGO1, R3HCC1, RAB11FIP4, RAB15, RAB25, RAB29, RAB31, RAB34, RAB3B, RAB3D, RABGAP1L, RAC3, RAD51C, RAI1, RANBP17, RAP1GAP2, RAPGEF5, RARRES2, RASGEF1A, RASGRP2, RASL11B, RBFOX1, RBFOX3, RBM38, RBM47, RBP1, RBPMS, RBPMS2, RCAN3, RCBTB2, REL, RESF1, RET, REV3L, REXO2, RFLNB, RFX3, RFXAP, RGL1, RGL3, RGS10, RGS12, RGS16, RHBDD2, RHBDL3, RHOF, RHOQ, RHOU, RIGI, RIMKLA, RIMS4, RINL, RIOX2, RIPK4, RIPPLY3, RNASET2, RND3, RNF125, RNF13, RNF175, RNF24, ROBO3, RORA, RPAP1, RPGR, RPGRIP1L, RPP25, RPRM, RPRML, RPS27L, RPS6KA2, RRAGD, RRAS2, RRM2B, RRP9, RSPH3, RSPO2, RSPO3, RTP1, RUNX1T1, RYR2, S100A10, S100A11, SACK1F, SACK1G, SAMHD1, SAT1, SATB2, SCAMP5, SCARB1, SCD5, SCG3, SCGB3A2, SCML1, SCN9A, SCNN1A, SCUBE1, SCUBE2, SCUBE3, SDC4, SDHB, SDK2, SEC24D, SEL1L3, SELENOP, SEMA3A, SEMA6A, SEPHS1, SERPINB9, SERPINF1, SERTAD4, SESN3, SETBP1, SFMBT2, SFXN5, SGK1, SGTB, SH3BGR, SH3BP1, SH3GL3, SH3KBP1, SHANK2, SHC2, SHFL, SHISA9, SIDT2, SIGIRR, SINHCAF, SIRT1, SKIDA1, SKIL, SLC12A4, SLC16A1, SLC16A10, SLC17A5, SLC18B1, SLC22A23, SLC25A1, SLC25A16, SLC25A27, SLC27A2, SLC27A3, SLC29A1, SLC29A3, SLC2A12, SLC2A3, SLC30A1, SLC30A3, SLC35F2, SLC37A1, SLC39A14, SLC43A1, SLC44A1, SLC4A11, SLC66A3, SLC68A1, SLC6A6, SLC7A3, SLC7A5, SLC9A7, SLCO4A1, SLCO4C1, SLFN5, SMAD7, SMAD9, SMARCA2, SMIM10L2A, SMIM24, SMPDL3B, SNRPN, SORBS1, SORBS2, SORCS2, SORL1, SOX1, SOX10, SOX15, SOX3, SP5, SPA17, SPAG9, SPART, SPATA7, SPATS2L, SPEF2, SPEG, SPHK1, SPINK5, SPINT1, SPINT2, SPRY1, SPRY2, SPRY4, SPSB2, SPTLC2, SQSTM1, SRGAP3, SRSF8, SRY, SSTR2, SSX2IP, ST14, ST6GAL1, ST6GAL2, ST8SIA2, ST8SIA3, STAT6, STC1, STC2, STEAP2, STMN3, STOM, STOX1, STXBP6, SULF1, SUN2, SYNGR1, SYNGR3, SYT13, SYT17, SYT2, SYT6, SYTL2, TAF4B, TAGLN, TAGLN3, TALDO1, TANC1, TAOK3, TAP1, TAP2, TARS1, TAS2R13, TAX1BP3, TBC1D15, TBC1D16, TBC1D23, TBC1D30, TBC1D32, TBC1D8, TBC1D8B, TC2N, TCAF1, TCEA1, TCF7, TCF7L1, TCHP, TCTN1, TDRP, TEAD4, TENM4, TENT5A, TENT5B, TERF1, TES, TESMIN, TET2, TFAP2A, TFAP2B, TFAP2C, TFE3, TFPI, TFRC, THBS2, THBS3, THEMIS2, THNSL1, THRB, THSD4, TIMM8A, TIMP4, TJP2, TJP3, TLCD1, TLCD5, TLE4, TM9SF1, TMC6, TMEM106C, TMEM125, TMEM132C, TMEM141, TMEM151B, TMEM158, TMEM169, TMEM170B, TMEM178A, TMEM200B, TMEM263, TMEM37, TMEM38A, TMEM51, TMEM64, TMEM92, TMSB15A, TMSB4X, TMT1A, TMTC1, TNFRSF12A, TNFRSF19, TNFRSF8, TNIK, TNNC2, TNS3, TOMM7, TOX, TOX3, TP53INP1, TPBG, TPD52, TPI1, TPRN, TPST2, TRABD2A, TRAF3IP2, TRDN, TRIM14, TRIM25, TRIM26, TRIM38, TRIM56, TRIM6, TRIM68, TRIM69, TRIM71, TRIML2, TRIP6, TRNP1, TRPM3, TRPS1, TSHZ2, TSHZ3, TSLIG3A, TSPAN18, TSPAN4, TSPAN5, TSPYL4, TTC14, TTC28, TTC3, TTC39C, TTC9, TTLL12, TTYH1, TUBA4A, TUBB2A, TUBB6, TUNAR, TXLNG, TXNIP, UBALD1, UBE2G1, UBE2J1, UBE3D, UBTD1, UCHL1, UGP2, UGT3A2, UGT8, UHRF1, UNC13A, UNC5B, UNC5D, UPP1, URM1, USO1, USP25, USP28, USP3, USP32, USP44, USP49, USP9X, UTF1, VAMP8, VASH2, VASP, VAV3, VEGFB, VENTX, VIM, VIPR2, VLDLR, VOPP1, VPS37D, VRTN, VSIG10, VWA1, VWDE, WASF3, WDTC1, WFDC2, WFIKKN1, WIPF1, WLS, WNK2, WNT2B, WNT4, WNT5B, WNT7B, WWC1, WWTR1, XRCC1, YAF2, YBX2, YPEL2, ZBBX, ZBTB10, ZBTB16, ZBTB20, ZBTB3, ZBTB46, ZC3H12C, ZC3H6, ZC3HAV1, ZDBF2, ZDHHC22, ZDHHC23, ZEB1, ZEB2, ZFHX3, ZFHX4, ZFP42, ZFY, ZHX1, ZIC3, ZNF101, ZNF117, ZNF134, ZNF197, ZNF276, ZNF296, ZNF385B, ZNF385D, ZNF398, ZNF428, ZNF439, ZNF486, ZNF503, ZNF518B, ZNF521, ZNF525, ZNF589, ZNF600, ZNF608, ZNF613, ZNF649, ZNF672, ZNF677, ZNF703, ZNF717, ZNF770, ZNF800, ZNF808, ZNF829, ZNF83, ZNF850, ZNF880, ZNF90, ZSCAN10, ZSCAN2, ZSWIM5, ZSWIM6, ZYG11A
